Gene lists read by software from the paper's tables and supplementary files (Rummagene). Names were converted to human gene symbols, whatever the organism studied; row order is not kept.

Genes (5): GSDMA, GSDMB, GSDMC, GSDMD, GSDME
Column: v1.xml-Table_2-GSDM

Paper: PMC10238632
